Paper: PMC7053302
Gene lists read by software from the paper's tables and supplementary files (Rummagene). Names were converted to human gene symbols, whatever the organism studied; row order is not kept.

Column: ijmsv17p0549.nxml--Gene_Symbol
Caption: qPCR was performed by initial denaturation at 95 °C for 10 minutes, followed by **4**  Gene Transcription of Genes Detected with Microarray and RT-qPCRTHY1NT5EENGPDGFRβVIMKITLGKITLAMA1LAMA2COL4A1COL14A1THBS2FZD1BMP2CXCL12FGF13
Genes (15): BMP2, COL14A1, COL4A1, CXCL12, ENG, FGF13, FZD1, KIT, KITLG, LAMA1, LAMA2, NT5E, THBS2, THY1, VIM
